Paper: PMC8335568
Gene lists read by software from the paper's tables and supplementary files (Rummagene). Names were converted to human gene symbols, whatever the organism studied; row order is not kept.

Column: fcell-09-709512.nxml--Cancer_expression_target_gene
Caption: proliferation, epidermal-mesenchymal transformation (EMT) and invasion of CC cells (211) (Hong et al., 2019) (**Table 4**)  CircRNAs suppress and promote gynecological tumors progression−FoxM1HOXA7AMOTL1HOXA1CBX8FasBRCA1, DNAJB6,KLF4FOXM1MUC1/hTERTEPSTI1NPM1MAPK13/ATF2STAT3
Genes (8): HOXA1 STAT3 NPM1 EPSTI1 AMOTL1 HOXA7 FOXM1 CBX8
